Gene lists read by software from the paper's tables and supplementary files (Rummagene). Names were converted to human gene symbols, whatever the organism studied; row order is not kept.

Genes (28): ALDOB C9orf43 DGKH FAM135B GCSAM GRM5 GYPE HCRTR1 HOXB4 IL32 LILRB4 LIN37 MEF2C MEP1A MRPL28 MTRES1 NDUFB10 NR1I2 PRH1 PRKRA RAD51D RCAN2 RGL4 SCOC SLC13A3 SOCS2 TIMM8B TRAM1L1
Column: 1868-7083-4-20.nxml--Gene
Caption: passed QC measures with technical replicates demonstrating a high degree of reproducibility (Additional file **1**)  Genes associated with probes identified by Infinium HumanMethylation27K BeadChip array as significantly differentially methylated (a) between all cases and controls (20 most significant loci shown – for a full list refer to Additional file1: Table S2), and (b) between MTX-naïve cases and controlsALDOBC8ORFK32DGKHFLJ20581FLJ36004GCET2GRM5GYPELILRB4LOC90826MEF2CMRPL28NR1I2PRH1RAD51L3RgrSCOCSLC13A3TIMM8BTRAM1L1PRKRAHOXB4C6orf203HCRTR1C9orf43LIN37MEP1ANDUFB10RCAN2IL32SOCS2

Paper: PMC3536591
